Gene lists read by software from the paper's tables and supplementary files (Rummagene). Names were converted to human gene symbols, whatever the organism studied; row order is not kept.

Genes (5): RORC, LPL, A4GALT, FAS, GK
Column: fnut-06-00183.nxml--Gene_name
Caption: β-actin, TOR, LPL, FAS, CPT1, GK, and PK of grass carp, fluorescence quantitative primers (**Table 2**)  The primers for qPCRTORLPLFASCPT1GKPKβ-actin

Paper: PMC6928198
